Paper: PMC12367564
Source: Rummagene, which extracts columns of genes from supplementary tables. Genes are given as human symbols even where the study used another organism, and not in the table's order.

Column: ebm-250-10527.nxml-TABLE_1-Primers
Genes (8): GAPDH NLRP3 NOS2 TNF IL1B IL6 MMP2 ACTA2
